Paper: PMC5545741
Gene lists read by software from the paper's tables and supplementary files (Rummagene). Names were converted to human gene symbols, whatever the organism studied; row order is not kept.

Column: tp2016284a.nxml--Symbol
Caption: unique genes showed >1.8 log2-fold change between BD and control NSC (adjusted P<0.05), respectively (**Tables 2A and B**)  Differentially expressed genes between BD patients and healthy controls at (A) NSC and (B) iPSC stages, identified by RNA-seqAUpregulated DEGs at NSC stageNLRP2TPM2TAGLNCEACAM21ADAMS15SACTA2VGFDNERANK1COL5A3RGS5PAG1GABBR2PPP1R14CDownregulated DEGs at NSC stageRPS2P7ADGRE2MAP7LINC00458TUBB8P7BUpregulated DEGs at iPSC stageEEF1A1P16Downregulated DEG at iPSC stage
Genes (15): ACTA2 ADGRE2 ANK1 CEACAM21 COL5A3 DNER GABBR2 MAP7 NLRP2 PAG1 PPP1R14C RGS5 TAGLN TPM2 VGF
